Paper: PMC6930440
Gene lists read by software from the paper's tables and supplementary files (Rummagene). Names were converted to human gene symbols, whatever the organism studied; row order is not kept.

Column: jcav11p0520s3.xlsx-GC_vs_FG-Supplementary_Dataset_S6_Differentially_expressed_genes_in_each_comparison_performed
Caption: Dataset S6  Click here for additional data file
Genes (296): AACS ACP7 ACSM6 ADAM10 ADRB1 AK4 AKAP13 ALKAL2 ALOX15 ALOX15B AMIGO1 ANGPTL3 ANKRD53 ANKS4B AP2B1 APAF1 AQP3 AQP4 ARID3C ARSF ARSJ ASB11 ASPNAT ATP11A ATP1B2 ATP2C2 ATP5F1A ATP5MG AZGP1 AZU1 B3GAT1 BPIFB3 BPIFB6 BRI3 C1QTNF4 C5AR2 CADM4 CAPSL CBS CCDC9B CCKAR CCNO CDC42SE1 CDH2 CDIP1 CDX4 CEACAM1 CEACAM5 CENATAC CES3 CFAP44 CFC1 CFC1B CHST13 CIMAP3 CITED4 CKM CKMT2 CLPSL2 CNDP1 CNTD1 COA3 CRIM1 CSNK1G1 CTRC CYP21A2 CYP4A22 DACT2 DCAF12L1 DCAF16 DDC DDT DGCR6 DNAH1 DNER DPP4 DPYSL5 DR1 DRD5 DTWD2 DUSP23 EHBP1L1 EMB EMC10 EMX2 ERC1 ERP27 EXOC6 FABP4 FANCL FGF22 FGF3 FOLR1 FRRS1L FTHL17 FXYD4 GABRB3 GAMT GARIN5B GEN1 GFI1B GFRA4 GHRL GNAZ GOLGA4 GP1BB GPATCH8 GPER1 GPR152 GSTA2 HBEGF HIBCH HMGCS2 HNRNPA3 HOOK3 HOPX HS3ST4 HS6ST3 HSD17B11 HSD17B7 HSPB7 HSPB9 ID2 IDS IFNL2 IFNL3 IGFALS IL17D INSM2 IRX2 IRX3 KCNIP3 KCNJ13 KCNJ9 KCNK2 KCTD8 KDM5A KIAA0586 KIF13A KIF16B KLF15 KLK11 KLRC4 KPNA7 KRTAP10-2 LCE2B LRFN1 LRP1 LRRC26 LRRC4B LRRFIP1 LUC7L3 MACF1 MAGEA6 MAPRE1 MDH1 MED9 MEIS1 MLH3 MLLT10 MLNR MOGAT1 MRPL41 MRPL54 MT1A MT1B MT1E MT1F MT1G MT1H MT1HL1 MT1M MT1X MT2A MUC17 MUC3B MYBL1 MYH14 MYH9 MYO15B MYO1D MYO5C NDUFA2 NDUFA3 NDUFA8 NDUFS3 NDUFS4 NDUFS8 NEMP2 NFXL1 NHLRC4 NKAIN4 NPIPB3 NR2C1 NR2E3 NR2F2 NRIP3 OBSCN ODF2L OLIG1 OPN1MW OPN1MW2 OR11H6 OR52B2 OTX1 PANX2 PDILT PEAK1 PIBF1 PLAAT5 PLBD1 PLD6 PNPLA4 POPDC3 PPM1E PPP1R1A PRLH PRRG4 PRSS27 PSPC1 PTF1A PXMP2 QPRT RAB3B RAC1 RAMP1 RAP1GAP RAX RBMXL2 RBPJL RBPMS2 RND3 SAMD12 SCGB3A1 SCN1B SCT SDHAF4 SERTM1 SH3GL2 SIX4 SKAP2 SLC16A10 SLC25A4 SLC2A4 SLC39A11 SLCO2A1 SMC6 SNTA1 SPATS2L SPICE1 SPTAN1 SPTBN2 SPX SQLE SRGAP1 SRGAP2 SRRM4 ST6GAL2 SUSD2 SYNE2 SYTL5 TBC1D2B TBKBP1 TGOLN2 TLCD3B TMC7 TMEM121B TMEM132A TMEM143 TMEM200B TMEM25 TPD52L1 TRIP4 TTC7B TWIST2 TXNRD2 UCP1 UNC5A UNC5CL UPF1 UPK3A UQCRFS1 UQCRQ USH1C UTS2R VIL1 WDR86 WNT9B WSCD1 XDH ZNF443 ZNF484 ZNF554 ZNF585B ZNF587 ZNF841

Column: jcav11p0520s3.xlsx-MI_vs_FG-Unnamed_0
Caption: Dataset S6  Click here for additional data file
Genes (421): ABCC3 ACTRT3 ADA2 ADARB2 ADGRE1 ADGRG3 ADGRG5 ADGRL3 ADORA2A AFAP1 AGMO AK5 ALDH9A1 ALLC APLP2 APP AQP5 ARID5A ARSJ ASIC3 ASTL ATP11A ATP1A1 ATP2B1 ATP7B B4GALNT2 B4GALNT4 BMP10 BPHL BPIFB6 BRIP1 BSND BTG2 C11orf68 C1QB C2CD4A C5AR1 C5AR2 C5orf34 C8orf74 CABP2 CACNA1G CACNA2D1 CADPS CAMKV CAMP CAND2 CAPN6 CBX2 CCDC87 CCDC9B CCNO CD300LF CD79A CD82 CECR2 CENPV CES3 CFC1 CFC1B CHEK1 CHRDL2 CHRNA5 CHST11 CHST12 CIMAP1D COL11A2 COL26A1 COL9A3 COX4I2 CPD CPT1A CRACR2A CROT CSAG1 CSF2RB CSF3 CSF3R CUX2 CYP2B6 DACT2 DCAF12L1 DDC DDIT4L DDX50 DEFB124 DERL3 DIPK1C DIRAS2 DLL3 DOC2A DOK3 DPH6 DPP4 DTWD2 DUOX2 DUOXA1 DUOXA2 DUSP4 DYNC2H1 ECHDC3 EFS EGR4 EID2B ELL2 EMC10 ENTPD5 EPCAM EPHX3 EPO ERN2 ESR1 EXOC6 FAM135A FAM162B FAM167B FAM178B FBP1 FCGR3A FCGRT FCN1 FGF12 FGF17 FGF22 FGF3 FKBP11 FLNB FMO5 FOLH1 FPR1 FPR2 FTHL17 FZD9 GALNT3 GALNT7 GALR3 GARIN5B GAS1 GATM GCH1 GDF5 GHRL GJB5 GLCCI1 GP1BB GPC2 GPD1L GPNMB GPR152 GPR3 GPR6 GPRIN1 GPSM3 GRIN1 GRM4 HCN2 HDAC7 HES5 HEXB HGSNAT HHIP HIBCH HK3 HLA-DOB HMGCLL1 HNRNPAB HNRNPCL1 HOXA2 HOXA6 HS3ST4 HS6ST3 HSD17B14 HSPB7 HTR1A ICAM4 IFFO2 IFITM2 IFITM3 IFITM5 IFNA8 IFNL2 IFNL3 IGFLR1 IL17RB IL19 INHBC INSM2 IRF7 IRX2 ISG15 ISLR2 ITGA7 ITPRID1 IVL KCNA6 KCNK12 KCNMB3 KCNN3 KCNN4 KIF16B KLHL17 LAX1 LCE1D LCE3C LCN15 LCN2 LGR4 LGR5 LHFPL5 LILRA6 LILRB1 LKAAEAR1 LMAN1L LRFN2 LRRC4B LRRCC1 LRRFIP1 LY6G5C LY6G6D LY6H LY96 LYPD2 MAGEA3 MAGEA6 MAMDC2 MATN2 MBOAT2 MCCD1 MCM5 MEI1 MEIS1 MEIS2 MGP MGST2 MIXL1 MMP1 MMP25 MMP28 MND1 MPIG6B MRGPRE MS4A8 MSH2 MSH3 MTAP MUC6 MUCL3 MYH6 MYL11 MYO15B MYO1D MYO5C MZB1 NATD1 NCF1 NEU1 NEU4 NHLRC4 NKAIN4 NMU NODAL NPAP1 NPNT NR2C1 NRROS NT5M NTN3 NUDT18 NXNL2 OBI1 OCSTAMP OLFML2B OLIG1 OPCML OR1S2 OR52B2 OTC OTUD6A OTX1 OXCT2 P2RY6 PAM PCDHB13 PCDHB14 PDILT PDK1 PIBF1 PIK3R6 PILRA PIM2 PIWIL4 PKDCC PLA2G2F PLBD1 PLD6 PLEKHA5 PLEKHO2 PLXNA2 PNOC POLR1G POTEA POU5F1B PREP PRIM1 PRKAG3 PROM1 PRR4 PSMB11 PTGFRN PYGL QPRT RAB31 RAMP1 RAPGEFL1 RAPSN RBMXL2 RD3 REC8 REEP3 RENBP RFX6 RHBDD3 RHBDF2 RIMS4 RND3 RNF125 RNF148 RNLS RPL13 RPL22 RTL5 RUNX2 RYR2 SBK2 SCGB3A1 SCML1 SCT SDS SEC14L1 SEMA4D SERPINB4 SERPINB5 SH2B2 SH2B3 SHH SHISA6 SIRPB2 SLC11A1 SLC17A5 SLC2A11 SLC30A3 SLC35A1 SLC39A11 SLC44A1 SLC49A3 SLC4A4 SLC9A3 SLITRK6 SMCO4 SMIM14 SNX18 SNX20 SORL1 SOWAHD SOX30 SP9 SPATA18 SPATA6 SPHK1 SPI1 SPINT2 SPMAP2 SPRR2G SPTBN2 SPTBN4 SRGAP1 SRMS SUDS3 SUSD5 SYNGR3 TBC1D32 TCAP TENT5C TESK2 TFDP1 TGOLN2 TLCD3B TLN2 TMC7 TMEM132A TMEM144 TMEM168 TMEM198 TMEM215 TMEM255B TMEM88 TMPRSS4 TRIM64 TSSK6 TTLL5 TYMP TYROBP UGT2B10 UGT2B7 ULBP1 UPK1B USP35 UST UTS2R UXS1 VIL1 WDR86 WNT9B XDH ZBP1 ZC3H10 ZFR2 ZMAT3 ZNF462 ZNF554 ZXDA

Column: jcav11p0520s3.xlsx-CG_vs_MI-Unnamed_0
Caption: Dataset S6  Click here for additional data file
Genes (23): ADA2 ADCY4 ADGRA3 ANKRD36 ANKRD36B ASAH2 C1orf115 FBXW10B GSTT4 HMGCS2 IFIT2 IRF9 LMO3 NEU1 RPP21 SERPINB4 SERTM1 SMCR8 SPP2 SULT2A1 TMEM140 TOP3B TRAM2
